Paper: PMC11208779
Gene lists read by software from the paper's tables and supplementary files (Rummagene). Names were converted to human gene symbols, whatever the organism studied; row order is not kept.

Column: HEM3-8-e117-s001.pdf-1-3_gene
Genes (6): ABL1 HOXA9 LMO1 MYC NOTCH1 PLAGL1

Column: HEM3-8-e117-s001.pdf-3-CCL18
Genes (42): CCL19 CCL21 CD163 CD1A CD1B CD1E CD40LG CD8A CD8B CEMIP CHI3L2 CLDN1 COL15A1 COL1A1 COL1A2 COL3A1 COL4A1 COL4A2 COL6A3 CR2 CSMD1 CTSL CXCL13 CXCL8 DDX3Y DNTT DPP4 DTX1 EGFL6 EIF1AY ELOVL4 FABP4 FCGR3A FDCSP FN1 GOLGA8O GTSF1 GZMA HBA1 HBA2 HBB HES4

Column: HEM3-8-e117-s001.pdf-4-HIST1H1A
Genes (32): H2AC25 H2BC14 H2BC26 H2BC3 H3C12 H4C13 H4C6 HSPG2 IGFBP7 IGL IGLL1 IGLL5 IL32 ITLN1 JCHAIN KDM5D KRT19 LUM LYZ MAL MARCO MMP9 MT1E MT1G MT1H MYO18B MYO7B NDST3 NRN1 PLA2G2A PLA2G2D PLTP

Column: HEM3-8-e117-s001.pdf-10-AMDHD1
Genes (30): ANGPTL4 ANGPTL6 ANGPTL7 ANKRD34B APCDD1 APLP1 APOBEC3A AR ARC ARHGEF4 ARSG ASTN1 ATF5 ATP2B1 AVPI1 B3GNT4 B4GALT1 BAIAP2 BCHE BCL6 BICDL2 BMP4 C11orf91 C11orf96 C17orf58 C1orf116 C8A COXFA4L3 RLIG1 ZC3H11D

Column: HEM3-8-e117-s001.pdf-11-C8B
Genes (40): CACNA1E CADPS CAMK2B CAMK2N1 CAMKK1 CAP2 CARTPT CASKIN1 CCDC198 CCDC80 CCL26 CCNI2 CCR9 CD1A CD1C CD1D CD72 CDC42BPA CDCP1 CDK17 CDK5R1 CDKL5 CHD7 CHGA CHI3L1 CHIT1 CHRNA2 CHRNB4 CIART CKB CLDN1 CLEC19A CLIC5 CLTCL1 CMYA5 CNKSR3 CNMD CNTN6 COL6A5 DNAI7

Column: HEM3-8-e117-s001.pdf-12-COLEC12
Genes (39): CPA4 CR2 CREBRF CRH CRYAB CSMD3 CSPG5 CST2 CSTB CTTN CYFIP1 CYP27A1 CYP27B1 DBH DCLK3 DCSTAMP DEPDC7 DHRS2 DIP2C DIRAS3 DNAJB1 DNAJB5 DNAJC5B DOCK1 DPF1 DPYS DPYSL4 DTX1 DUOX2 EGLN3 EGR2 EGR3 EGR4 EHF ELAVL3 ELF3 EN1 ENPP5 EPB41L5

Column: HEM3-8-e117-s001.pdf-13-EPHX3
Genes (41): ESRP2 EVC EVC2 FAM153A FAT3 FAXC FBP1 FBXO10 FCGR2B FCRLB FFAR3 FGFR2 FGR FHAD1 FHL2 FMN1 FNDC7 FOSB FST FYB2 FYN FZD3 GADD45G GBX1 GCM1 GCSAM GFOD1 GGT7 GHRH GJA1 GJB7 GLCCI1 GOLGA6D GOLM1 GPC1 GPHA2 GPNMB GPR153 GPR157 GPRC5A SACK1A

Column: HEM3-8-e117-s001.pdf-14-GPRIN1
Genes (34): GRM5 HBEGF HCAR2 HES4 HES5 HEY1 HIPK2 HLA-DQA1 HMGA2 HOMER1 HSPA1A HSPA1B HSPA6 ICAM5 IGF1R IGFBPL1 IKZF3 IL13 IL13RA2 IL18BP IL1RN IL20RA IL4I1 INSYN2A ISL2 ITGB8 JAKMIP3 KCNA1 KCNC1 KCNH5 KCNJ2 KDM6B KDM7A KIF21A

Column: HEM3-8-e117-s001.pdf-17-MTND5P32
Genes (37): MTSS1 MXI1 MYBPH MYOG NAB2 NCS1 NEBL NECTIN4 NIM1K NINJ1 NIPA1 NKD2 NKG7 NKX2-5 NPAS2 NPAS4 NR1D1 NR4A1 NR4A3 NRARP NUAK1 NUPR1 OLFM3 OLR1 OPRD1 OR7D2 OTOG OTOR P2RY11 P4HA2 PADI6 PAFAH2 PAPPA PCBP3 PCDH9 PDE10A PDE3A

Column: HEM3-8-e117-s001.pdf-18-PDE4A
Genes (39): PDE4D PDIA2 PERM1 PERP PFKFB3 PGBD5 PGPEP1L PHACTR3 PHF21B PHYHIP PITPNC1 PLA2G2C PLA2G2F PLAT PLCD3 PLCL1 PLEKHN1 PLEKHS1 PLOD2 PLXNA2 POMT1 PPAN-P2RY11 PPEF1 PPL PPP1R16B PPP1R3C PRKAG3 PRKAR2B PRLR PRR15 PRUNE2 PTGIS PUDP PYDC1 RAPGEF1 RAPGEF5 RASAL1 RASGRF2 RASSF8

Column: HEM3-8-e117-s001.pdf-19-RASSF8-AS1
Genes (29): RD3L REM2 RGS3 RGS4 RHBDD1 RHCG RHPN2 RIN1 RNF128 ROR2 RRAD RUNX3 RYR3 SALL1 SARDH SCG2 SEMA3B SEMA3E SEMA7A SERGEF SERP2 SERPINB10 SERPINB12 SERPINC1 SERTAD4 SGK1 SGSH SH2B2 SHISA9

Column: HEM3-8-e117-s001.pdf-20-SHROOM2
Genes (38): SIRPB1 SIRPG SLC12A8 SLC16A12 SLC16A6 SLC26A11 SLC28A3 SLC34A1 SLC35F4 SLC36A3 SLC6A8 SLC9A8 SMC1B SMIM10L2A SMIM43 SNX29 SPAG4 SPINK1 SPSB1 SPTSSB ST14 STAC2 STC1 SYNGR3 SYT14 SYTL2 TBL1X TBR1 TBX21 TCEAL2 TDRD9 TENM4 TGFB2 TGM1 TIAM1 TMEM151B TMEM243 TMEM45A

Column: HEM3-8-e117-s001.pdf-21-TMEM51-AS1
Genes (31): ABHD12B DNAI3 PLA2G2C TNFAIP3 TNNT2 TREM2 TRPM5 TRPM8 TSPOAP1 TWIST2 UBXN10 ULBP1 ULBP3 UPK1B VAV2 VEGFA VOPP1 VPS37D VSIG10L VWC2 WFDC2 WNK2 WWTR1 XIRP1 ZDHHC11B ZFPM1 ZNF365 ZNF438 ZNF474 ZNF503 ZNF821

Column: HEM3-8-e117-s001.pdf-25-AL445670
Genes (23): ANGPT1 ANTXRL APOBEC3D APOBEC3H ASB9 ATP2B4 B4GALT6 BAHCC1 BATF BCL11A BEND6 BFSP1 BIN2 BIVM BMPR1B BRI3BP C17orf113 C1QTNF4 CAPG CAPN14 CASP10 IFTAP PRR23E

Column: HEM3-8-e117-s001.pdf-26-CBX2
Genes (41): CCDC179 CCDC180 CCDC42 CCL21 CD163L1 CD320 CD47 CD5L CD70 CHML CHRNA9 CHST12 CLEC11A CLEC4C CLEC4M CLGN CNR2 COMMD7 CPT1A CREB3L4 CRHBP CTHRC1 CTNNBIP1 CTSG CTSW CUX2 CXorf49 CXorf49B CXorf58 CYP4F2 CYTL1 DCPS DENND1B DFFB DHCR7 DHRS4L2 DNAH14 DNAJC6 DOCK7 DPEP1 POLR1G

Column: HEM3-8-e117-s001.pdf-27-EBNA1BP2
Genes (42): EFHC2 ELMO1 ELOVL6 ENAM EPDR1 ERG EVPL FAAH FADS1 FAIM FAM120C FAM151A FAM180B FAR2 FDCSP FH FHIT FLI1 FMO5 FNDC1 FZD6 GABRR3 GALNT6 GASK1A GCSAML GFI1B GGH GNB4 GNG2 GNPTAB GOLGA6L7 GOLGA8N GOLGA8O GOLGA8Q GOLGA8R GPA33 GPR150 GPSM2 GPX7 GREM1 GRIK5 GRIN2B

Column: HEM3-8-e117-s001.pdf-28-GSEC
Genes (28): GTF3A GTSF1 GUCY1A1 GYPE HACD1 HELB HEMGN HHIP HMHB1 HORMAD2 HOXA9 HOXB2 HPDL HPGDS HSH2D HYLS1 IFITM5 IFRD2 IGLL1 IL17RE IL36A IMPA2 INPP4B IQGAP2 IRGM ITPRIPL1 KCNK16 KCNK17

Column: HEM3-8-e117-s001.pdf-30-LTB
Genes (33): LYL1 MALRD1 MAP10 MBNL3 MBOAT2 MDFI MDFIC ME3 MED12L MFHAS1 MLC1 MRM1 MS4A3 MYCN MYO18B MYOT MYOZ3 MYT1L NDST3 NFE2 NMRK2 NRROS NRXN2 NSG1 OPN3 OR3A1 OR3A3 ORAI1 PAG1 PCDH10 PCDH11X PCDH15 PCYT1B

Column: HEM3-8-e117-s001.pdf-32-RPS2P52
Genes (37): RPUSD3 RTN4R RUNX1 RUNX2 S100Z S1PR4 SACS SCGB3A1 SCMH1 SCN2A SCN9A SCUBE1 SELL SFRP4 SFXN4 SHD SHISA3 SLA2 SLC15A4 SLC18A2 SLC22A16 SLC22A3 SLC27A5 SLC35F3 SLC38A5 SLC40A1 SLC44A5 SLC9B2 SLFN13 SMAD6 SMIM24 SMIM3 SMIM33 SMYD2 SNX16 SOAT2 SORL1

Column: HEM3-8-e117-s001.pdf-33-SPATA16
Genes (31): MYO18A SPDYE4 SPINK2 SPNS3 SPSB4 SRGAP3 SRY STAB2 STN1 SV2C SVIP SYNJ2 SYT16 TAF4B TBC1D4 TBX1 TBXT TESMIN TESPA1 TEX30 TIGD2 TLX2 TM7SF3 TMED8 TMEM26 TMEM72 TMIGD2 TMOD2 TNFSF4 TRAF3IP2 TRAPPC6A

Column: HEM3-8-e117-s001.pdf-34-TRAV38-2DV8
Genes (28): TREML2 TSPAN2 TTLL2 TXNRD3 UGT3A2 UMODL1 UROC1 USP20 VANGL1 VPREB1 WDR12 WDR64 XG XKR3 XKR5 YBX2 ZBTB8A ZNF114 ZNF280B ZNF385C ZNF391 ZNF485 ZNF492 ZNF555 ZNF57 ZNF595 ZNF620 ZNF660

Column: HEM3-8-e117-s001.pdf-36-Unnamed_0
Genes (31): ANKRD1 BCHE BNC1 CCN5 CHI3L1 CLIC5 CMYA5 CSDC2 DPYS FADS3 FAM180A FAT3 FMO1 GJA1 GJB2 HBEGF HS3ST2 ITGB5 ITGB8 KCNA1 MGAT4C MSR1 MT1G MYOZ1 NUPR1 OSR2 PDGFD PGBD5 PLAT PODN PRR15

Column: HEM3-8-e117-s001.pdf-37-RF00100
Genes (25): ADCYAP1 C1QTNF4 CCK CLEC4C CRB1 DDC EPHA10 ERBB4 GTSF1L HMX3 IAPP KCNK9 KIR3DL2 KLHL33 KSR2 NTRK1 PHF19 PRSS2 RAB44 RHOBTB1 ROR2 SDS SERHL2 SERTAD4 VSIG4

Column: HEM3-8-e117-s001.pdf-38-RAPGEF4
Genes (9): SALL3 SLC44A3 SLCO1A2 SLCO1B1 SYT16 TEX15 TOGARAM2 YBX2 ZBTB16
